Paper: PMC9903805
Source: Rummagene, which extracts columns of genes from supplementary tables. Genes are given as human symbols even where the study used another organism, and not in the table's order.

Column: mmc6.xlsx-1-Table_S5_Top_60_most_contributing_genes_in_factor_1_HGSC_The_gene_weight_represent_the_contribution_of_the_gene_to_the_factor_activity
Caption: total of 15 factors, which were explored as spatial factor activity maps (Figure S13; **Table S5**)  Table S5. Top 60 most contributing genes per factor (HGSC), related to Figure 3 and STAR Methods
Genes (60): MMP2 IFITM3 ISLR SFRP4 AEBP1 FBN1 COL5A2 SFRP2 DCN TSC22D3 CXCL14 COL6A2 COL1A1 LTBP2 RPS11 IGFBP7 TIMP2 CNN2 RARRES2 CLDN11 IGFBP2 RPS14 COL8A1 RPL18A VIM THBS1 ACTA2 COL16A1 BGN LUM UBA52 CCN2 ACTB TXNIP FBLN1 FSTL1 TAGLN NBL1 TIMP3 C1S CTHRC1 SPARC COL3A1 CDH11 COL1A2 CRISPLD2 SPARCL1 LGALS1 ITGB5 ELN CTSK OLFML3 IFI6 SERPINF1 LRP1 COL6A1 VCAN GAS6 COL5A1 CCN1

Column: mmc6.xlsx-2-Table_S5_Top_60_most_contributing_genes_in_factor_2_HGSC_The_gene_weight_represent_the_contribution_of_the_gene_to_the_factor_activity
Caption: total of 15 factors, which were explored as spatial factor activity maps (Figure S13; **Table S5**)  Table S5. Top 60 most contributing genes per factor (HGSC), related to Figure 3 and STAR Methods
Genes (59): S100A6 NBL1 WFDC2 MSLN TIMP3 RPL30 CRLF1 CD74 RPS14 CLDN4 GPX3 HLA-B KRT8 PCOLCE DLK1 COL6A3 MMP7 RPL13A RPS11 CLDN3 APOE S100A2 LAPTM4B SULF1 MMP14 GAPDH CD9 RPL18A BCAM IFI6 ITM2C SPINT2 RPL3 MUC1 RPL7 KRT7 SLPI FTH1 FSTL1 B2M RPS19 CTSK CTSD CLU KRT81 RPS21 CST3 ELN IFI27 TSC22D3 GDF15 ISLR CD24 FOLR1 IFITM3 AEBP1 LRP1 SFRP2 COL9A2

Column: mmc6.xlsx-3-Table_S5_Top_60_most_contributing_genes_in_factor_3_HGSC_The_gene_weight_represent_the_contribution_of_the_gene_to_the_factor_activity
Caption: total of 15 factors, which were explored as spatial factor activity maps (Figure S13; **Table S5**)  Table S5. Top 60 most contributing genes per factor (HGSC), related to Figure 3 and STAR Methods
Genes (59): FTL CCL18 TIMP4 SCD C1QA DCN ADH1B SELENOP CIDEA A2M PNPLA2 RPL30 FABP4 CTSC LRP1 FTH1 ACACB TXNIP SAA1 LPL MT1X SERPING1 CD36 TMSB4X C1QC C7 G0S2 GLUL GPX3 RNASE1 VIM C1QB DGAT2 HSPB6 FASN PLIN4 ADIPOQ HLA-E C1S MT2A CFD LYVE1 PLIN1 MGST1 DEPP1 PRDX6 PLTP GPD1 CYB5A TIMP3 ACSL1 NNMT PDK4 B2M ADIRF HLA-A UBA52 LGMN GSN

Column: mmc6.xlsx-4-Table_S5_Top_60_most_contributing_genes_in_factor_4_HGSC_The_gene_weight_represent_the_contribution_of_the_gene_to_the_factor_activity
Caption: total of 15 factors, which were explored as spatial factor activity maps (Figure S13; **Table S5**)  Table S5. Top 60 most contributing genes per factor (HGSC), related to Figure 3 and STAR Methods
Genes (60): CENPV C1QB FGD2 NES NCOR1 COL14A1 DES ACTC1 ATP2A1 NEB GAS1 RPL18A MYL4 TTN COL25A1 MRLN COL6A1 LRRN1 CD74 RPS21 COL2A1 C1QA UBA52 MYOG COL6A2 PEG3 MYL11 SULF2 CTSD MYH3 RPL30 TNNC2 TPM2 APOC1 RPS11 TNNI1 RPL7 SPON2 TMEM119 PEG10 MSC KREMEN2 CDH15 FNDC5 CKB COL3A1 CHRNA1 BLCAP CHRND RYR1 MPRIP APOE SPARC TIMP2 MYL1 PRDX6 MMP14 TNNI2 FLNC COL1A2

Column: mmc6.xlsx-5-Table_S5_Top_60_most_contributing_genes_in_factor_5_HGSC_The_gene_weight_represent_the_contribution_of_the_gene_to_the_factor_activity
Caption: total of 15 factors, which were explored as spatial factor activity maps (Figure S13; **Table S5**)  Table S5. Top 60 most contributing genes per factor (HGSC), related to Figure 3 and STAR Methods
Genes (60): S100A6 CA12 TXNIP C3 C1S CEBPD PLAT CCDC80 RHOB SULF2 CLDN1 IFITM2 CXCL6 MAF CFB SERPING1 NNMT GAS1 IFITM3 TIMP1 RHOU CALB2 RARRES2 SGK1 NAMPT SLC39A8 C1R PRG4 DUSP1 SELENOP MT2A FOS CADM3 KLF6 EFEMP1 PLA2G2A IGFBP4 SAT1 S100A10 FBLN1 TMSB4X FTH1 PDPN AQP1 B2M CXCL12 FLRT2 LGALS1 MT1E EGR1 PTGDS IL6ST RARRES1 PTGIS TM4SF1 EGFL6 SLPI ACTB LTF CLU

Column: mmc6.xlsx-6-Table_S5_Top_60_most_contributing_genes_in_factor_6_HGSC_The_gene_weight_represent_the_contribution_of_the_gene_to_the_factor_activity
Caption: total of 15 factors, which were explored as spatial factor activity maps (Figure S13; **Table S5**)  Table S5. Top 60 most contributing genes per factor (HGSC), related to Figure 3 and STAR Methods
Genes (60): COL9A2 ITGB5 CALD1 TAGLN2 IGFBP2 FOLR1 BGN APOE CLDN4 PRDX6 CLU MMP7 NTS MSLN CD9 SLPI IFI6 SPINT2 RPL3 CTSB MDK GAPDH CD74 WFDC2 TNNT3 S100A2 RPL18A CKB RPL31 CLDN3 MUC1 HLA-A TCEANC FCGRT RPS19 RPL13A CTSD IFI27 COL6A2 KRT18 LYPD2 ITM2C EPCAM KRT8 COL6A3 CTSC FAM171A2 CD24 LAPTM4B CP CST3 KRT7 S100A6 RPL7 GPX3 VMP1 FGD2 NDUFA13 BCAM RPS21

Column: mmc6.xlsx-7-Table_S5_Top_60_most_contributing_genes_in_factor_7_HGSC_The_gene_weight_represent_the_contribution_of_the_gene_to_the_factor_activity
Caption: total of 15 factors, which were explored as spatial factor activity maps (Figure S13; **Table S5**)  Table S5. Top 60 most contributing genes per factor (HGSC), related to Figure 3 and STAR Methods
Genes (60): FBXO32 TAGLN MYL9 FTH1 COL6A1 EMILIN1 MT2A COL5A2 NBL1 IGFBP7 BGN SERPING1 COL1A2 COL1A1 IGFBP2 COL5A1 SPARC HLA-B TMSB4X MMP2 CALD1 S100A10 COL8A1 CRISPLD2 FN1 TIMP2 ACTA2 SULF1 LTBP2 THBS1 CTHRC1 THBS2 COL3A1 CADM3 COL4A2 TIMP3 VIM IFITM2 TGFBI MMP14 CHI3L1 SERPINE1 RARRES2 MMP11 COL11A1 COL6A2 LGALS1 CNN2 VCAN HLA-A PCOLCE IFITM3 MXRA5 KRT8 OLFML3 GJA1 NNMT ACTB CTSB AEBP1

Column: mmc6.xlsx-8-Table_S5_Top_60_most_contributing_genes_in_factor_8_HGSC_The_gene_weight_represent_the_contribution_of_the_gene_to_the_factor_activity
Caption: total of 15 factors, which were explored as spatial factor activity maps (Figure S13; **Table S5**)  Table S5. Top 60 most contributing genes per factor (HGSC), related to Figure 3 and STAR Methods
Genes (59): C1QC B2M HLA-B CTSB UBA52 CD4 FTL HLA-DMA TMSB4X C1QB CTSZ CSF1R CORO1A HLA-DRA HLA-E TYROBP MS4A6A TNFRSF1B HLA-DQB1 SRGN CTSD SERPINA1 TXNIP CST3 CD74 HLA-DRB1 NCOR2 CD14 LAIR1 HLA-DPA1 LCP1 ACTB ITGB2 C1QA GNAI2 HLA-DPB1 CD68 ARHGDIB C1S APOE FTH1 CD53 FGL2 MS4A7 PSAP TAP1 CXCL9 PTPRC CTSC FCER1G LAPTM5 IFI6 HLA-DQA1 APOC1 HLA-A CD163 LYZ IFITM3 FCGR3A

Column: mmc6.xlsx-9-Table_S5_Top_60_most_contributing_genes_in_factor_9_HGSC_The_gene_weight_represent_the_contribution_of_the_gene_to_the_factor_activity
Caption: total of 15 factors, which were explored as spatial factor activity maps (Figure S13; **Table S5**)  Table S5. Top 60 most contributing genes per factor (HGSC), related to Figure 3 and STAR Methods
Genes (58): FCGRT RPS11 DUSP1 VSIG4 FCER1G FTL PSAP PLTP SRGN S100A8 CD68 CD44 CST3 FOSB EGR1 CTSZ C1QC ADA LYVE1 MS4A6A CD163 MCL1 FBLN1 STAB1 SAT1 RNASE1 ZFP36 FOS HLA-DRA B2M MT1E JUN LGMN SELENOP FTH1 TPP1 MMP14 KLF6 C1QA VIM RHOB APOE JUNB CCL18 TSC22D3 MARCO IER2 GPNMB TMSB4X CD74 MT2A CD14 CTSD HLA-DRB1 S100A9 CTSB SOCS3 C1QB

Column: mmc6.xlsx-10-Table_S5_Top_60_most_contributing_genes_in_factor_10_HGSC_The_gene_weight_represent_the_contribution_of_the_gene_to_the_factor_activity
Caption: total of 15 factors, which were explored as spatial factor activity maps (Figure S13; **Table S5**)  Table S5. Top 60 most contributing genes per factor (HGSC), related to Figure 3 and STAR Methods
Genes (59): TIMP3 RGS5 TGFBR2 IGFBP7 COL4A1 FSTL1 GGT5 STOM LGALS1 SFRP2 NID1 A2M VIM MGP IGFBP4 C1R C1S TAGLN2 SPARC IFITM3 TIMP2 CALD1 ACTA2 TMSB4X COL6A3 IFITM2 CD93 B2M SERPINF1 CD36 VWF ENG PLPP1 COL15A1 EPAS1 FBN1 STEAP4 COL14A1 FCGRT COL4A2 C7 COL6A2 HLA-E GNAI2 TXNIP HLA-B CTSK RAMP2 MCAM SPARCL1 EGFL7 PLVAP BGN ARHGDIB CAV1 CST3 ACTB CCL21 PCOLCE

Column: mmc6.xlsx-11-Table_S5_Top_60_most_contributing_genes_in_factor_11_HGSC_The_gene_weight_represent_the_contribution_of_the_gene_to_the_factor_activity
Caption: total of 15 factors, which were explored as spatial factor activity maps (Figure S13; **Table S5**)  Table S5. Top 60 most contributing genes per factor (HGSC), related to Figure 3 and STAR Methods
Genes (60): ARHGDIB RPL3 CRLF1 RPL30 EGR1 IFI27 GAPDH SPARCL1 RPL18A RPL13A FAM171A2 TMSB4X COL5A1 EGFL6 CD24 CST3 SLC2A1 PRDX6 IGFBP2 ACTB S100A2 IFITM3 MDK CLDN4 S100A10 BCAM APOE SPINT2 MMP7 RPS11 FBLN1 LAPTM4B CTSC SLPI TAGLN2 NDUFA13 CP WFDC2 EPCAM UBA52 RPS21 IFITM2 MUC1 KRT18 LGALS1 COL4A1 CLDN3 PEG10 RPL7 S100A6 ITM2C GAS1 FTH1 RPS14 MCL1 JUN KRT7 RPL31 CKB KRT8

Column: mmc6.xlsx-12-Table_S5_Top_60_most_contributing_genes_in_factor_12_HGSC_The_gene_weight_represent_the_contribution_of_the_gene_to_the_factor_activity
Caption: total of 15 factors, which were explored as spatial factor activity maps (Figure S13; **Table S5**)  Table S5. Top 60 most contributing genes per factor (HGSC), related to Figure 3 and STAR Methods
Genes (60): COL4A1 IFITM3 ANGPTL4 PTGDS COL1A2 LRP1 HLA-DRB1 CCN1 COL5A2 CDH11 DCN EMILIN1 LUM HLA-DQA1 RPL7 COL6A1 RPL31 RPL30 VMP1 COL4A2 LGALS1 HTRA3 B2M RARRES2 OLFML3 BGN SPARC COL1A1 TGFBI COL6A2 CLU IGFBP7 MMP2 KLF6 COL6A3 THBS2 FN1 CTSB FBLN1 VIM GPNMB HLA-DPA1 IFITM2 SPARCL1 IGFBP2 IFI6 MDK MXRA5 COL16A1 SPON2 COL5A1 HLA-A APOE COL15A1 VCAN C1S PCOLCE COL3A1 HLA-B C1R

Column: mmc6.xlsx-13-Table_S5_Top_60_most_contributing_genes_in_factor_13_HGSC_The_gene_weight_represent_the_contribution_of_the_gene_to_the_factor_activity
Caption: total of 15 factors, which were explored as spatial factor activity maps (Figure S13; **Table S5**)  Table S5. Top 60 most contributing genes per factor (HGSC), related to Figure 3 and STAR Methods
Genes (50): MS4A7 RPS14 TIMP2 BTG2 SERPING1 MZB1 HLA-DRB1 B2M C1S SLAMF7 SELENOP XBP1 FBLN1 PDK4 HLA-DPA1 C1R PLTP SPARCL1 CTSK RPS19 C1QA PIM2 HLA-DPB1 HLA-E IGFBP7 MMP2 C7 C1QC BGN CALD1 IFITM3 JCHAIN DCN COL6A3 GPNMB HLA-B TXNIP C1QB TSC22D3 SFRP2 VIM DERL3 CD74 GPX3 SERPINF1 POU2AF1 IGFBP4 A2M APOE LUM

Column: mmc6.xlsx-14-Table_S5_Top_60_most_contributing_genes_in_factor_14_HGSC_The_gene_weight_represent_the_contribution_of_the_gene_to_the_factor_activity
Caption: total of 15 factors, which were explored as spatial factor activity maps (Figure S13; **Table S5**)  Table S5. Top 60 most contributing genes per factor (HGSC), related to Figure 3 and STAR Methods
Genes (60): FAM171A2 RHOB LAMA4 S100A6 RPL13A MS4A6A PSAP MPRIP JUN CD24 MDK CTSB RPL7 ANGPTL4 IFITM3 LAPTM5 LAPTM4B NDUFA13 MCL1 SPINT2 COL4A2 RPS19 TAGLN2 TMSB4X GLUL CEBPD LCP1 APOE HLA-DPA1 COL5A1 WFDC2 HLA-DQA1 KRT18 RPL3 PEG10 RPL18A GAPDH GJA1 C1QC CTSC FTL SLC2A1 GPNMB KRT8 MMP7 RPL30 RPS14 CLDN3 ACTB RHOU RPS21 FBLN1 TIMP2 HLA-DPB1 COL9A2 FTH1 CP TXNIP ITM2C CRLF1

Column: mmc6.xlsx-15-Table_S5_Top_60_most_contributing_genes_in_factor_15_HGSC_The_gene_weight_represent_the_contribution_of_the_gene_to_the_factor_activity
Caption: total of 15 factors, which were explored as spatial factor activity maps (Figure S13; **Table S5**)  Table S5. Top 60 most contributing genes per factor (HGSC), related to Figure 3 and STAR Methods
Genes (60): GAPDH DCN RPL13A RPS21 FTH1 ARHGDIB LAPTM5 TAGLN GPNMB TIMP2 TMSB4X RPL3 TGFBR2 HLA-DOA NDUFA13 GNAI2 RPL30 KLF9 RPL31 HLA-DPA1 APOE GLUL RARRES1 C1QB RPL18A ACTB MSLN IGFBP7 FBLN1 CTSB RPL7 CDH11 LIPA LGALS1 CKB C1S IFITM3 HLA-B C1QC SIGLEC1 PEG10 PSAP CSF1R JUN ITM2C EMILIN1 RPS14 VIM SULF2 CD14 MMP2 CLDN11 COL3A1 CCDC80 SLCO2B1 CYB5A OLFML3 MCL1 FTL NBL1

Column: mmc8.xlsx-factor_1-Alveolar_type1_2-gene
Caption: chemokines among the top driver genes, most notably CCL19, CCL21, and CXCL13 (Figure 4C; **Table S7**)  Table S7. Top 100 most contributing genes per factor (lung biopsy with COVID-19), related to Figure 4 and STAR Methods
Genes (100): FLNA PGC SOSTDC1 TNS1 COL4A1 TPM1 TPM2 EPAS1 SFTA2 EMP2 SFTPA2 AGER AQP4 EGFL7 VIPR1 ITGB1 NPC2 SGK1 LYZ CD55 CALCRL VCL CLDN18 EPCAM HOPX TGM2 ANXA3 KRT7 INMT LPCAT1 ABCA3 CX3CL1 LBH PRX CSRP1 SPARCL1 FCN3 TMEM100 LRRC8A CADM1 SPOCK2 SLC25A4 ID1 TIMP3 TAGLN CLIC5 ITGA3 TUBB4B SFTPB RTKN2 SFTPA1 SCD SLC6A4 LMO7 AQP1 MAOA CTSD ADGRL2 HPCAL1 TSPAN13 NHERF2 CD9 RGCC CLDN5 CDH5 S100A10 CAT NAPSA MT2A GPRC5A WARS1 THBD SLCO2A1 CA4 DSTN CYB5A RAB11FIP1 CHI3L2 VIM RNASE1 HPGD PTMA GNG11 CAV1 SFTPC PODXL CYP4B1 SLC34A2 BRI3 DES GSTP1 CAVIN2 CEACAM6 MYL9 IL33R SLC39A8 ESAM APOC1 SMAD6 EDNRB

Column: mmc8.xlsx-factor_10-MØ_Monocyte_DC-gene
Genes (94): ATG16L2 MGST1 APOE C1S HSP90B1 TIMP1 TBXAS1 SDSL FBLN2 MARCO COL5A1 PLTP CTSD KRT18 DNAJC5 PLAUR FCER1G CTSS MNDA OAS1 NPC2 CTSB SERPINA1 COL1A2 TKT C1QC COL6A3 IFI44L LIMS1 SPARC C1orf162 SNX10 MGP CD300A JCHAIN CST3 DCN CCL18 RNASE2 APOC1 ITGAM COL1A1 COL6A1 PTMA COL3A1 TTYH3 S100A10 LUM CTSH GALC TLR8 C1QB FN1 SIGLEC1 STXBP2 LILRB4 FPR1 OLR1 CPM SLC11A1 NCOR2 VIM C1R PTAFR IL1R2 GLUL FBLN1 CLU C5AR1 VSIG4 COL6A2 SIGLEC10 GTF2B PNPLA6 CCDC80 SELENOP CTSL RNASE1 ELN IRF8 MAFB GNLY MAN1B1 IL18BP HAMP LAPTM5 LILRB2 TYROBP C1QA ACP5 MRC1 PMP22 SERPINF1 CD163

Column: mmc8.xlsx-factor_11-Alveolar_type2-gene
Genes (99): WARS1 NAPSA DMBT1 KRT18 TMPRSS2 ESAM MRPS15 EMP2 SLC25A4 S100A10 CYP4B1 GPRC5A KRT8 EFNA1 CD9 AGER CTSH LRRK2 AHCYL2 GSTP1 SELENBP1 CXCL17 SFN TMEM100 SLC22A31 SPTSSA CXCL2 DUOX1 ABCA3 RNASE1 SPINT1 SLC39A8 FASN SERPINA1 ACSS2 SFTA2 MGST1 KCNJ15 MUC1 ACSL1 FGG SLPI KRT7 ICAM1 PTMA SNX30 PGC SFTPA2 SFTPC CTSD SLC6A14 NKX2-1 AQP1 MFSD2A NRGN MLPH C4BPA PEBP4 HHIP CACNA2D2 SFTPD LAMP3 AQP4 ALPL PIGR SELENOP MSMO1 MAOA SLC34A2 CPM NPC2 CLDN18 CA2 CYB5A CD55 SFTPB EPCAM PEG10 SNRPF ADGRF5 SFTPA1 CAV1 FABP5 ATP1B1 CADM1 DHCR24 MT2A RGCC GKN2 ZDHHC3 SCD PLA2G1B HSP90B1 AADAC CHI3L2 SDR16C5 LPCAT1 HOPX LMO7

Column: mmc8.xlsx-factor_12-Immune_innate-gene
Genes (95): MYD88 RWDD4 GBP4 CCL2 TNS3 HABP4 APOL4 IRF1 PARP9 CTSL TLR8 IGFBP4 NFKBIA PIK3AP1 ICAM1 ID1 GOLIM4 CD300E C1QA GZMB TYROBP GNLY SNX10 CXCR6 GPR84 MPEG1 NCOR2 CST3 CCL19 SOD2 CALHM6 ELN CCL11 RNF19B TGM2 C1S CCL4 C1orf162 CXCL11 ADGRE1 CX3CL1 HCK CXCL10 CTSS C1QB EPSTI1 SLC20A1 IDO1 HERC4 CDKN1A IFIH1 NUP98 TSPAN1 VAMP3 CD47 PTPN7 THBS1 LILRB4 JCHAIN GCH1 UBD GLUL PREX1 IFIT3 NUP210 VIM ITGAM NKG7 PLEKHM1 IL1RN PTX3 TIMP3 IRF8 IDO2 S100A9 CD274 CD163 USP27X MFSD12 TNC GBP5 CXCL9 CD247 BRD7 CADM4 MT2A MAFB GBP1 PBDC1 CCL8 LAPTM5 WARS1 FCER1G APOE KCTD14

Column: mmc8.xlsx-factor_13-Ciliated-gene
Genes (100): ZFP3 PERP SPINT2 BPIFB1 MCCC1 SPAG8 HSP90AA1 PPM1L TBC1D32 TUBB4B GSTA1 MAPRE3 FOXJ1 LRRC71 TUBA1A ECRG4 WDR38 SLC44A4 CIMIP1 OMG CFAP43 PROM1 MUC16 DRC3 CERS6 MUC4 MLF1 TOGARAM2 CIMAP3 TSPAN1 GSTP1 CIBAR2 MED13 BBOF1 TSPAN19 EFHB EZR LRRC74B KAZN OSBPL6 DRC1 CLXN MUC5B CAPS CFAP45 BAIAP3 CFAP276 VWA3B CCDC60 CD24 ELF3 SCGB1A1 LRRC46 UPK1B CRISP2 LRP11 C6orf118 TTC9 KLK10 DNAAF4 TPPP3 FAM227A SLPI ANKRD42 KLF5 DTHD1 IL20RA VSTM2L CYP4B1 AGR2 CCDC146 MS4A8 DNAJB13 RSPH9 TMEM190 PATZ1 ABCA5 ALDH1A1 C2orf81 CFAP100 CFAP157 CFAP206 UBL3 SPMIP6 CHST9 IGFBP2 CDHR3 SHROOM3 NEK10 WFDC2 TIPE1 HOXA3 RSPH1 CRACDL ZDHHC11 RASGEF1B CFAP263 DNAAF8 ABCA13 FOXA1

Column: mmc8.xlsx-factor_14-Immune_mixed-gene
Genes (99): C1QB C3orf62 DCN TGM2 WFDC2 RHBDD2 MT2A PTH1R GSN MEST FASN TRNT1 MBP ARHGEF10L PRDM2 RAPGEF5 EGFL7 TRUB1 ITGB4 IGFBP4 TSPAN1 OXLD1 COL6A3 TFF3 FBLN1 PMP22 GPM6B FGFBP2 CST3 CAPS SLPI ADH1B KIF9 MGP PALS1 ID1 SMIM5 BGN SCGB1A1 FPR3 NEDD4 MUC5AC CDH19 PRRG4 PLP1 AGR2 EPAS1 LEPR CTSO VCL LRRK2 ALCAM DNAJC15 APOD TIMP3 PTGDS USP53 SERPINF1 COL15A1 C5AR1 SLCO2A1 CDC40 UACA SFRP2 MAOA C1S TRIAP1 LCN2 C1R SCGB3A1 MPDZ MPZ TNS1 MSMB MRC1 VIM TFPT CTSD A2M IPO4 BLTP1 MUC5B NLK RMND5A ASPA NPC2 ADGRF5 SPARC CNP SRP9 SEMA3B NEDD4L CYB5A KIF19 ERBB3 C1QA SLC25A37 BPIFB1 ERG

Column: mmc8.xlsx-factor_15-lymphatic_weak-gene
Genes (99): CFAP276 TACSTD2 PIGR ODAD4 S100P MUC5AC CD24 PROM1 ZBBX GRP HSPH1 CDH1 SMPD2 UPK1B TUBB4B DNAH5 PIGV CFAP126 NTS CCNO CCDC8 DNAI1 TFF3 DHRS9 BBOF1 TTC29 LRRC10B HSP90AA1 LRATD1 DNAAF3 FZD3 SCGB1A1 CFAP91 DNAAF1 FOXJ1 ARHGEF28 ELF3 HOATZ BTC VWA3A PLS1 MUC5B C1orf87 MUC4 SLPI TSPAN19 OMG DNAH12 CFAP263 TMEM190 GSTA1 TUBA1A PRR29 MS4A8 DNAI4 CLXN LCN2 NWD1 IRX3 DNAH2 ANKRD42 CAPS MSMB SPAG6 PAIP2B RBM24 MARCHF10 SLC44A4 DYNLL1 C10orf67 RDH10 FAM3D C22orf15 SLC16A9 CCDC170 BPIFB1 CIMIP1 SOX2 AGR3 LRRC23 CFAP100 CHST6 CEACAM6 MORN2 TSPAN1 WFDC2 FHAD1 ZMYND10 SPMIP6 C6orf118 CFAP43 CXCL6 RBM20 DNAL1 DNAAF11 AGR2 DYNC2H1 ODAD2 EFCAB12

Column: mmc8.xlsx-factor_2-Fibroblast-gene
Genes (99): SERPINA1 RNASE1 LUM ITGA3 ESAM MT2A EPCAM ATP1B1 VIM CLDN5 SFTPB TIMP3 SLC34A2 TNC NPNT COL1A1 COL5A1 COL6A2 AGER CAV1 PLTP PRG4 SFTPD LPCAT1 CALCRL AQP1 PMP22 PTGDS CAVIN2 CLDN18 RAB11FIP1 PGC HSP90B1 DCN HOPX EMP2 KRT7 SERPINE1 EPAS1 SPARC CDH5 CTSH GNG11 TGM2 C4BPA MGP C1S CCDC80 COL8A1 SGK1 SLCO2A1 FBLN1 NAPSA BGN SMAD6 SFTPA2 ICAM1 COL6A3 FCN3 ADH1B ADGRF5 SFTPA1 S100A10 CST3 KRT18 MGST1 SELENOP NKX2-1 ID1 COL6A1 ELN GPRC5A C1R SPOCK2 A2M TSPAN13 SLC6A4 TIMP1 RGCC FSTL1 C7 THBD CD9 PTMA TACSTD2 NPC2 COL3A1 COL1A2 CYB5A FN1 COL4A1 CD55 FBLN2 SERPINF1 CYP4B1 MUC1 TMEM100 CEACAM6 PRSS23

Column: mmc8.xlsx-factor_3-Plasma_cells-gene
Genes (87): SFRP2 C1QC SAA2 TGM2 NPC2 MRC1 SELENOP IGFBP5 FSTL1 BGN GNG11 LUM CTSB C1R TYROBP LTF ACKR1 JCHAIN CTSS SERPINF1 RARRES1 COL3A1 PMP22 C1QA TIMP1 APOD CST3 FBLN1 C1S IGFBP4 C7 DMBT1 IGFBP7 PIP PLTP MMRN1 TIMP3 XBP1 ELN FCGBP MZB1 CCDC80 PAPPA COL1A1 COL6A3 CCL21 ADH1B C1QB PRG4 POSTN GSN MPEG1 TCN1 LAPTM5 COL5A1 LTBP1 PLA2G2A SAA1 SCGB3A1 SNRPE IGFBP6 LYZ RCHY1 MFAP4 ZG16B CCL19 COL1A2 DCN SLPI A2M MGP SPARC CD163 CLU ACTA2 SOD3 ADCY7 SCARA5 SPARCL1 VWF FBLN2 PTGDS COL6A2 VIM VSIG4 COL6A1 HSP90B1

Column: mmc8.xlsx-factor_4-Smooth_muscle-gene
Genes (97): CST3 CFL2 FSTL1 SOD3 SACK1D MYH11 CSRP1 IGFBP7 FGFR1 SPARC IGFBP4 TGM2 VCL CCN5 CLU ACTN1 NPNT FBLN1 CCDC3 LBH PALLD SPOCD1 COL6A1 ACTG2 CASQ2 CALD1 COL8A1 JCHAIN HACD1 MFGE8 PYGB TPM2 SERPINE1 TNS1 TIMP3 LUM COL1A1 SYNPO2 PMP22 COL1A2 COL5A1 SORBS1 HSP90AA1 C1S MGP SERPINF1 PDLIM3 C11orf96 ITGB1 TAGLN TPM1 FLNC FN1 COL4A1 SLC25A4 CD9 HSPB1 TUBA1A LPP LTBP1 CRYAB DES MYLK CNN1 ELN TPPP3 RAMP1 MYL9 IGFBP5 COL6A3 HSPB7 VIM MFAP4 CCN2 ACTA2 SPARCL1 COMP SCARA5 SYNM COL6A2 DCN FBLN2 TNC COL15A1 TNFRSF12A IGFBP2 DSTN A2M C1R KCNMA1 GSN COL3A1 CCDC80 THBS1 C7 BGN FLNA

Column: mmc8.xlsx-factor_5-Ciliated-gene
Genes (99): CES4A ODAD1 LRRC46 CFAP53 SNTN CFAP91 CFAP73 HOATZ CLIC6 S100P CIMAP1B CAPS TFF3 AZIN1 CYP4B1 ALOX15 EFCAB10 BPIFB1 ELF3 HSP90AA1 MS4A8 RSPH1 SCGB1A1 TACSTD2 RAB36 CXCL17 CFAP276 ARMC3 CFAP144 TPPP3 TMEM231 MUC4 DYNLRB2 ALDH1A1 BASP1 GOLM1 IFT81 WFDC2 CD24 SLC44A4 CCDC17 CCDC78 CFAP251 TUBB4B CETN2 C21orf58 CHST9 CIMIP1 CFAP45 MUC5AC TSPAN19 CFAP157 TMC5 AGR3 LDLRAD1 CDHR3 TUBA1A LRRC10B ABCA13 CCDC170 CFAP90 CIBAR2 HSPH1 GSTP1 GSTA2 AGR2 MSMB CFAP263 LRRC71 SLPI SPMIP6 SCGB3A1 TSPAN1 MUC16 EFHC1 MUC5B HYDIN CP GSTA1 PIGR CFAP52 ZMYND10 RDH10 PSENEN ECRG4 DRC12 EZR SAXO2 OMG CAPN13 DNALI1 CIMAP3 CLDN4 PLEKHS1 ERICH3 FOXJ1 NEK5 DHRS9 CAPSL

Column: mmc8.xlsx-factor_6-Epithelial-gene
Genes (100): TNS4 PTMA MUC5B CCDC3 PERP IGFBP2 ALDH1A3 BMI1 MUC4 FXYD3 KRT8 DHCR24 GSN POSTN SCGB1A1 KRT19 PPL HSP90AA1 PLCH2 CEACAM6 TFF3 FGFBP1 GALNT7 TFAP2A RASSF6 CELSR1 DUOX1 IGFBP6 TNC TP63 SPINT2 ITGB4 FGFR2 CP MMP1 IGFBP5 TACSTD2 DLL1 S100A10 SERPINF1 PPP1R14C KRT15 CLDN1 LEPR JUP ANOS1 KRT18 LCN2 ALDH3A1 ELF3 APOD PITX1 IGFBP4 ALDH1A1 CD9 AQP3 LOXL4 CASP8AP2 BPIFB1 WFDC2 SNRPF TPPP3 S100A2 STRA6 LAMB3 MGST1 S100P DDX27 FOXA1 CLIC6 NET1 KLK10 TRPV4 EZR ADH7 PRSS23 UPK1B MUC5AC TMPRSS4 AGR2 SFN ATP1B1 HMGB3 GLUL KRT17 CXCL17 KRT5 CD24 PLEKHS1 TRIM29 KLF5 SLPI SOX2 CXCL1 CTSD F3 CHST9 PAX9 GSTP1 PAPPA

Column: mmc8.xlsx-factor_7-Lymphatic-gene
Genes (95): SELENOP TMEM100 INMT ESAM IGFBP5 VWF C1S DYNLL1 EGFL7 COL6A1 ADH1B SP100 C1R COL1A1 MT2A VCL RIPOR1 C7 CALCRL HYAL2 THBD ACKR1 PTMA CAVIN2 PNPLA6 YAP1 AQP1 IGFBP4 TIMP3 CAV1 CD163 POSTN FSTL1 ZNF428 TIMP1 PTGDS ACTA2 CLDN5 TNC NUAK1 C1QC RAPH1 CALD1 CHI3L2 TAGLN GSN TGM2 PODXL SPARCL1 JCAD HSP90B1 COL6A2 COL4A1 TMEM87B BGN ARAP3 WARS1 GLUL MMRN1 CCL21 UACA MGP IGFBP7 CDH5 ZCCHC24 COL1A2 COL6A3 IL18BP ID1 SLCO2A1 FN1 GNG11 CDH6 THBS1 CTSD RGCC MYO1D SMAD6 FZD4 LUM COL3A1 FCN3 RNASE1 SGK1 SPARC MYL9 PRSS23 VIM TMTC1 EPAS1 CCN2 DCN PTX3 C11orf96 A2M

Column: mmc8.xlsx-factor_8-Submucosal_glands-gene
Genes (94): PRR4 MYLK PIGR MYL9 PI3 CLU ODAM TSPAN1 ACTG2 ELF3 PRB3 SAA2 BPIFB1 MYO5B DMBT1 LTF FZD8 USP33 SLC6A14 XBP1 TAGLN BPIFA1 FAM3D KRT8 CP SLC44A4 PIP RNASE1 SLPI TACSTD2 ZG16B C1orf210 DSTN CLIC6 LPP RDH10 PES1 SPP1 CD55 SCGB3A1 CTSL PLEKHS1 KRT19 SCGB1A1 EPAS1 FGFR2 CXCL17 CDHR4 AKR1C1 EZR LCN2 CRISP3 KRT14 MUC5AC TPM1 DHCR24 PRSS23 UPK1B MUC5B GPRC5A SAA1 TCN1 FXYD3 LDLRAD1 CYP4B1 AZGP1 SPDEF LYZ TFF3 ATP12A SOX21 KRT5 MUC1 EPCAM KRT7 AGR3 CEACAM6 MBTPS2 FDCSP CXCL1 CYP2F1 S100P CAVIN2 CD9 WFDC2 KRT18 PSMB6 FCGBP B4GALT5 ELAPOR1 GCNT3 AGR2 MSMB RARRES1

Column: mmc8.xlsx-factor_9-TLS-gene
Genes (93): OGFOD2 ARFGAP2 CST3 LILRB4 GATAD1 RSF1 CXCR4 IER5 RNF5 SPOCK2 VIM MMRN1 PCSK7 CTSS GDPD3 ZBTB20 TM2D1 NKG7 MFSD12 MAST4 POSTN CCL19 HEATR1 PTMA CCL21 MPEG1 C1R LTF UHMK1 ILKAP EMD IGFBP5 MS4A1 ACTA2 MYLK FLNA TRAF1 NFKBIA CES4A SPARCL1 TYROBP PLXNC1 RASA2 UBD CD247 SAA1 PES1 CLU TMC6 CR2 C7 CCDC154 ZDHHC21 ZBTB44 NECAP2 SORL1 SLFN11 XAF1 TRMT13 C1S SP100 CXCL13 CARHSP1 MMP9 TAGLN LYZ DGKD ACKR1 IRF8 IL7R FAM76A SERPINF1 ZC3H12D TNFRSF14 DMAP1 COL6A2 BAIAP3 NUP210 UTY PCED1A SAA2 VWF LAPTM5 CELF1 NCOR2 FDCSP STAG3 CD47 IGFBP7 TMEM185B CXCL9 DENND1A WAS
